Paper: PMC12877986
Source: Rummagene, which extracts columns of genes from supplementary tables. Genes are given as human symbols even where the study used another organism, and not in the table's order.

Column: JDE-53-169.nxml-TABLE_1-Gene_OMIM_no
Genes (21): AP3B1, AP3D1, BLOC1S3, BLOC1S5, BLOC1S6, DCT, DTNBP1, GPR143, HPS1, HPS3, HPS4, HPS5, HPS6, LRMDA, LYST, OCA2, SLC24A5, SLC38A8, SLC45A2, TYR, TYRP1

Column: JDE-53-169.nxml-TABLE_2-Clinical_type
Genes (5): EDN3, KITLG, MITF, PAX3, SOX10
